Gene lists read by software from the paper's tables and supplementary files (Rummagene). Names were converted to human gene symbols, whatever the organism studied; row order is not kept.

Genes (5): KDM4A, KDM4B, KDM4C, KDM4D, KDM4E
Column: fgene-13-860924.nxml--Target
Caption: could assist in the present and future design of small inhibitors. As an example, **Table 2**  List of the top molecules with potential inhibitory activity of KDM4 subfamily proteins determined with molecular docking using COCONUT, DrugBank and FDA databasesKDM4ADrugBankFDAWedelolactone, Epigallocatechin gallateKDM4BKDM4CKDM4DKDM4E

Paper: PMC9036480
